Source: Rummagene, which extracts columns of genes from supplementary tables. Genes are given as human symbols even where the study used another organism, and not in the table's order.

Genes (947): AAAS ABCA13 ABCB9 ABCC4 ABI3BP ABLIM1 ABLIM3 ABR ACACB ACADSB ACTC1 ACTR3B ACVR1C ADA2 ADAM12 ADAM28 ADAM32 ADAM9 ADAMTS12 ADAMTS2 ADAMTS5 ADAMTSL2 ADARB2 ADCK1 ADCY9 ADD1 ADGRA2 ADGRE3 ADGRF4 AEBP2 AFAP1 AFF3 AFG2A AGBL3 AHCTF1 AHCYL2 AJAP1 AK7 AKAP19 AKR1C1 AKR1C3 AKR1C4 AKR1D1 ALAD ALDH1A2 ALDH8A1 ALG9 ALK ALS2 AMPH ANAPC5 ANGPT4 ANGPTL2 ANK3 ANKDD1A ANKRD1 ANKRD28 ANKRD55 ANKS1B ANKS6 ANTXR1 ANXA10 AOAH AP1M1 AP3B1 ARHGAP15 ARHGAP19 ARHGAP24 ARHGAP28 ARHGEF10L ARHGEF16 ARHGEF7 ARID1B ARMH4 ARSB ASPH ASTN1 ASTN2 ATF7 ATF7-NPFF ATG10 ATP1B3 ATP2B1 ATP5MC2 ATP6V0E2 ATP8B4 AUTS2 B4GALNT3 BACH2 BARD1 BARX2 BCAS3 BCL2L13 BCR BEST1 BICD2 BIRC6 BMP6 BMP8A BMPR1A BNIP2 BORA BRCA2 C18orf54 C1orf141 C1orf185 C6orf163 C8orf34 CACNA1A CACNA1B CACNA1C CACNA1I CACNA2D1 CACNB2 CACNB4 CADM2 CADPS CALHM4 CALHM5 CALM2 CALR3 CAMK1 CANX CARD19 CASP3 CATSPERB CBLB CCDC112 CCDC138 CCDC149 CCDC25 CCDC3 CCDC90B CCN4 CCNB2 CCP110 CCSER1 CCT3 CD177 CD2AP CD300LF CDC14B CDH12 CDH13 CDH17 CDH2 CDH20 CDH23 CDIN1 CDK15 CDR2L CDYL CDYL2 CELF4 CERS6 CFAP299 CFAP54 CFAP58 CFAP61 CFL2 CGNL1 CHAT CHD2 CHEK1 CHL1 CHODL CHRM3 CHRNA6 CHRNA7 CHRNA9 CHST3 CHSY1 CHSY3 CHURC1-FNTB CIRSR CLCN7 CLEC3A CLIC4 CLRN1 CLRN3 CLSTN2 CLTCL1 CLVS2 CMIP CNTN4 CNTN5 CNTNAP5 COG5 COL22A1 COL25A1 COL4A2 COL9A1 COMMD1 COX7B2 CPD CRADD CRAMP1 CREB5 CRLS1 CRTAP CRYL1 CSMD1 CSMD2 CST8 CSTF3 CTIF CTNNA3 CTNNAL1 CTNND2 CUEDC1 CUX2 CYB5A CYBA CYP2C19 CYP2C9 CYSTM1 CYTH1 CYYR1 DAB2IP DCHS2 DCTN6 DDX60L DENND2A DGKB DGKE DHRS7 DIAPH3 DIXDC1 DLD DLGAP1 DMGDH DMRT1 DMRTA1 DNAH11 DNAH2 DNAJC13 DNAJC7 DOCK1 DOCK7 DPP6 DPY30 DPYD DRC11 DSCAM DSE E2F3 EDAR EDIL3 EFCAB10 EFCAB11 EFHD1 EGFR ELAVL1 ELK4 ELL EMCN EML1 EML6 EMP2 ENTPD4 ENTREP2 EPHA3 EPHX2 ERGIC1 ERICH3 ERVH48-1 ESRRG EVL EXD1 EXO1 EXT1 EYA4 EYS F13A1 FAF1 FAM117A FAM162B FAM163A FAM168A FAM20C FAM3B FAT4 FBXL18 FBXO16 FBXW10B FGF1 FGF14 FGF2 FGFBP2 FGFR1 FGFR1OP2 FGFR2 FHIT FHL5 FILIP1 FMN2 FNTB FOXP2 FRMD4A FRMD5 FRMD6 FSIP1 FSTL5 FUT1 GABRB1 GABRB3 GABRG3 GAD2 GALNT14 GALNT17 GALNTL6 GALP GARIN3 GAS7 GCC2 GCH1 GCNT2 GCSAML GDE1 GFRA1 GJB7 GLI2 GLYATL1 GM2A GMDS GMPR GOLM1 GPC1 GPC5 GPC6 GPD2 GPR155 GPR78 GPRC5C GRID1 GRID2 GRIK2 GRIK4 GRIN2A GRIN2D GRM4 GSG1L GTF2IRD1 GYS2 HAVCR2 HBS1L HCAR1 HEATR5B HECW2 HIBCH HIVEP3 HK1 HLF HRH2 HS3ST3A1 HS3ST4 HS3ST5 HS6ST3 HSD17B13 HSF2 HTR1E HUS1 ICE2 IFT140 IFT43 IGF1R IGF2R IGSF11 IL1RAP IL31RA IMMP2L INO80 INPP1 INPP4B IRAG1 IRX6 ITGA9 ITK JADE2 JAM3 JAZF1 JPH3 KALRN KANK1 KANSL1L KAZN KCNIP4 KCNJ16 KCNMB2 KCNN1 KCNN3 KCTD1 KDM1B KDR KIF17 KIF26B KIF6 KLHDC7B KLHL1 KLHL11 KLHL22 KLHL6 KLK15 KLKB1 KLRB1 KMT2C KMT2E KPNA5 KSR1 KYAT1 L3MBTL4 LARS2 LEMD1 LEPROTL1 LGALS3 LGMN LIMD1 LMO2 LMX1A LOC102725191 LONRF1 LRFN2 LRIG3 LRP11 LRP1B LRP2 LRP3 LRRC3B LRRC7 LRRC8D LRRC8E LRRFIP1 LRRIQ1 LRRK1 LRRN1 LRRTM3 LRRTM4 LSAMP LY75 LY75-CD302 LYG1 LYNX1 LYPD6 LYVE1 MACF1 MACROD2 MAGI1 MAGI2 MAK MAP3K21 MAPK10 MAPK4 MAPK8IP3 MAPKAP1 MARCHF1 MBD5 MBNL2 MCC MCF2L MCF2L2 MCTP2 MCU MDGA2 MECOM MED7 MELK MEMO1 MESD METRNL METTL25 MGAM2 MGAT3 MGAT5B MICU1 MINDY3 MISFA MKX MLLT3 MN1 MOAP1 MORC1 MPPED1 MRGPRE MSH3 MTCL1 MTR MVB12B MYBL1 MYH15 MYH6 MYO16 MYO18B MYO1F MYOF MYRIP MYT1L NAA16 NAALADL2 NACC2 NALF1 NAMPT NBEA NCKAP5 NCOR2 NDUFAF2 NDUFV3 NECAB2 NELL1 NEURL1B NFIB NFIX NFKBID NGEF NIBAN1 NKAIN1 NKAIN3 NLRP1 NLRP11 NLRP3 NMBR NMUR2 NNMT NOL9 NOS1 NOTCH3 NOXA1 NRDC NRG1 NRP2 NRXN1 NRXN3 NTM NTN1 NTSR1 OAS1 OBI1 OCA2 ODAD2 OGDH OGG1 OLA1 OPCML OR2C3 OR5AU1 OR9Q1 OSBPL10 OSBPL9 OXR1 PACRG PACS1 PAFAH1B1 PALM2AKAP2 PAMR1 PAPLN PAPOLA PARD3 PCBP3 PCDH15 PCDH7 PCDH9 PCGF5 PCNX2 PCNX4 PCSK5 PDE11A PDE1C PDE3A PDE4D PDE6A PDLIM1 PEG3 PELI2 PEPD PEX14 PFDN1 PFN2 PHACTR3 PHF3 PIEZO1 PIGK PIK3R5 PIP4K2A PIP5K1B PITPNC1 PKD1L1 PKD2 PKIB PKNOX1 PLA2G4A PLCE1 PLCG2 PLCZ1 PLEKHG5 PLPP4 PLXNA2 PNPLA7 POLD3 PPA2 PPAT PPM1H PPP1R12B PPP2R2C PPP2R5C PPP2R5E PRDM16 PRKAR1B PRKCE PRKDC PRKG1 PRKN PRMT3 PROM1 PROX1 PRUNE2 PSAT1 PSD2 PSD3 PSTK PTGDR PTGER3 PTPN13 PTPRB PTPRD PTPRE PTPRN2 PTPRT PURB PZP QSOX1 QSOX2 RAB11FIP4 RAB15 RAB20 RAB37 RAB39A RAB3C RAB3GAP1 RABGAP1L RAD51B RADIL RALGPS1 RALGPS2 RANBP2 RAPGEF3 RAPGEF5 RARS2 RASGRF2 RASSF3 RBBP8 RBFOX1 RBFOX2 RBFOX3 RBM19 RBMS1 RBMS3 RCOR1 REC114 RELN REST REXO1 RFLNB RFTN1 RFX7 RGS20 RGS21 RGS5 RGS7 RGSL1 RIMBP2 RIMS1 RIMS2 RIN3 RINT1 RIOK2 RMDN2 RNASEL RNF111 RNF135 RNF157 RNF166 RNF216 RNF32 RNGTT RNLS ROBO1 ROBO2 ROR2 RORA RP1L1 RPH3A RPL27A RPL37A RPL39L RPTN RSPH1 RSPH4A RTN3 RTN4 RUFY1 RWDD1 RYBP RYR3 SAMSN1 SASH1 SBF1 SCARF1 SCRN3 SDCBP2 SDHD SDK1 SEL1L3 SELENOV SELP SEMA3E SEMA4C SEMA5A SEMA6D SERPINF2 SERPINI1 SESTD1 SEZ6L SFXN5 SGCD SGCZ SGPL1 SH3GL2 SH3TC2 SH3YL1 SHB SHC3 SHROOM3 SIRPA SIRPG SLC10A7 SLC12A7 SLC12A8 SLC13A5 SLC15A1 SLC16A1 SLC16A3 SLC24A3 SLC24A4 SLC25A26 SLC25A33 SLC25A36 SLC26A11 SLC27A5 SLC27A6 SLC30A10 SLC31A1 SLC36A1 SLC39A11 SLC41A1 SLC43A2 SLC44A5 SLC45A3 SLC60A1 SLCO1B3 SLCO1B3-SLCO1B7 SLCO1C1 SLCO6A1 SLF2 SLK SMAD3 SMIM8 SNRPB SNRPN SNTB1 SNX10 SNX13 SORBS2 SPATS2L SPHKAP SPIDR SPIRE1 SPNS2 SPOCK1 SPOCK3 SPSB1 SPTY2D1 SRBD1 SSBP2 ST6GALNAC3 ST8SIA1 ST8SIA5 STAM2 STK3 STK32B STK32C STK35 STPG4 STXBP6 SUFU SUMF1 SUSD5 SVIL SYCE3 SYCP2 SYCP2L SYT1 SYT17 TACR1 TAFA1 TAS1R1 TASP1 TBC1D13 TBC1D16 TBC1D32 TBC1D5 TBX18 TCERG1L TCF12 TCF4 TCHHL1 TCP11L1 TEFM TENT2 TENT5A TEX55 TEX9 TFDP2 TFEB TFRC TG TGFA TGFB3 THAP12 THRB THSD4 THSD7A TIAM1 TIAM2 TJP2 TLCD4 TLCD4-RWDD3 TLE6 TLL1 TLN2 TMC5 TMCC2 TMEFF1 TMEM132C TMEM144 TMEM14B TMEM163 TMEM178B TMEM204 TMEM212 TMEM245 TMPRSS7 TNFRSF10D TNIK TNRC18 TOPBP1 TP63 TRAPPC3L TRHDE TRIM5 TRIM58 TRIM71 TRIM8 TRIQK TRPM3 TRPM5 TRPM6 TSHZ2 TSNARE1 TSPAN15 TSPAN18 TSPAN4 TSPAN5 TTC27 TTLL2 TUG1 TVP23C TVP23C-CDRT4 TXNDC5 TXNRD2 UBE2E2 UBE2H UBE2N UBR7 UGGT2 UHRF2 UNC13C UNC5C USO1 USP15 USP42 UST UTP18 VAV3 VDR VEGFC VPS13B VPS35L VPS8 VRK3 WASL WDHD1 WDR4 WDR49 WDR81 WDR88 WDSUB1 WNK1 WNT5B WNT7A WWC1 WWOX WWTR1 XIRP2 XRCC4 XRRA1 YPEL1 ZC2HC1A ZC3H11A ZCCHC9 ZDHHC12 ZDHHC20 ZEB2 ZFP30 ZFP64 ZHX2 ZIM2 ZMAT4 ZNF154 ZNF280D ZNF292 ZNF343 ZNF362 ZNF367 ZNF385B ZNF551 ZNF573 ZNF587 ZNF587B ZNF592 ZNF611 ZNF618 ZNF638 ZNF675 ZNF677 ZNF695 ZNF814 ZNF862 ZUP1
Column: DataSheet_1.xlsx-SmkInit-Gene_ID
Caption: statistical significance at a P-value of 10−5, including 2 SNPs without a dbSNP ID, **Supplementary Data 1**  Association analysis results of smoking initiation and CPD in this study  Click here for additional data file

Genes (953): AAAS ABCA13 ABCB9 ABCC4 ABI3BP ABLIM1 ABLIM3 ABR ACACB ACADSB ACTC1 ACTR3B ACVR1C ADA2 ADAM12 ADAM28 ADAM32 ADAM9 ADAMTS12 ADAMTS2 ADAMTS5 ADAMTSL2 ADARB2 ADCK1 ADCY9 ADD1 ADGRA2 ADGRE3 ADGRF4 AEBP2 AFAP1 AFF3 AFG2A AGBL1 AGBL3 AHCTF1 AHCYL2 AJAP1 AK7 AKAP19 AKR1C1 AKR1C3 AKR1C4 AKR1D1 ALAD ALDH1A2 ALDH8A1 ALG9 ALK ALS2 AMPH ANAPC5 ANGPT4 ANGPTL2 ANK3 ANKDD1A ANKRD1 ANKRD28 ANKRD55 ANKS1B ANKS6 ANTXR1 ANXA10 AOAH AP1M1 AP3B1 ARHGAP15 ARHGAP19 ARHGAP24 ARHGAP28 ARHGEF10L ARHGEF16 ARHGEF7 ARID1B ARMH4 ARSB ASPH ASTN1 ASTN2 ATF7 ATG10 ATP1B3 ATP2B1 ATP5MC2 ATP6V0E2 ATP8B4 AUTS2 B4GALNT3 BACH2 BARD1 BARX2 BCAS3 BCL2L13 BCR BEST1 BICD2 BIRC6 BMP6 BMP8A BMPR1A BNIP2 BORA BRCA2 C18orf54 C1orf141 C1orf185 C2orf15 C6orf163 C8orf34 CACNA1A CACNA1B CACNA1C CACNA1I CACNA2D1 CACNB2 CACNB4 CADM2 CADPS CALHM4 CALHM5 CALM2 CALR3 CAMK1 CANX CARD19 CASP3 CATSPERB CBLB CCDC112 CCDC138 CCDC149 CCDC25 CCDC3 CCDC39 CCDC90B CCL5 CCN4 CCNB2 CCP110 CCSER1 CCT3 CD177 CD2AP CD300LF CDC14B CDH12 CDH13 CDH17 CDH2 CDH20 CDH23 CDIN1 CDK15 CDR2L CDYL CDYL2 CELF4 CERS6 CFAP299 CFAP54 CFAP58 CFAP61 CFL2 CGNL1 CHAT CHD2 CHEK1 CHL1 CHODL CHRM3 CHRNA6 CHRNA7 CHRNA9 CHST3 CHSY1 CHSY3 CHURC1-FNTB CIRSR CLCN7 CLEC3A CLIC4 CLRN1 CLRN3 CLSTN2 CLTCL1 CLVS2 CMIP CNTN4 CNTN5 CNTNAP5 COG5 COL22A1 COL25A1 COL4A2 COL9A1 COMMD1 COX7B2 CPD CRADD CRAMP1 CREB5 CRLS1 CRTAP CRYL1 CSMD1 CSMD2 CST8 CSTF3 CTIF CTNNA3 CTNNAL1 CTNND2 CUEDC1 CUX2 CYB5A CYBA CYP2C19 CYP2C9 CYSTM1 CYTH1 CYYR1 DAB2IP DACH1 DCHS2 DCTN6 DDX60L DENND2A DGKB DGKE DHRS7 DIAPH3 DIXDC1 DLD DLGAP1 DMGDH DMRT1 DMRTA1 DNAH11 DNAH2 DNAJC13 DNAJC7 DOCK1 DOCK7 DPP6 DPY30 DPYD DRC11 DSCAM DSE E2F3 EDAR EDIL3 EFCAB10 EFCAB11 EFHD1 EGFR ELAVL1 ELK4 ELL EMCN EML1 EML6 EMP2 ENTPD4 ENTREP2 EPHA3 EPHX2 ERGIC1 ERICH3 ERVH48-1 ESRRG EVL EXD1 EXO1 EXT1 EYA4 EYS F13A1 FAF1 FAM117A FAM162B FAM163A FAM168A FAM20C FAM3B FAT4 FBXL18 FBXO16 FBXW10B FGF1 FGF14 FGF2 FGFBP2 FGFR1 FGFR1OP2 FGFR2 FHIT FHL5 FILIP1 FMN2 FNTB FOXP2 FRMD4A FRMD5 FRMD6 FSIP1 FSTL5 FUT1 GABRB1 GABRB3 GABRG3 GAD2 GALNT14 GALNT17 GALNTL6 GALP GARIN3 GAS7 GCC2 GCH1 GCNT2 GCSAML GDE1 GFRA1 GJB7 GLI2 GLYATL1 GM2A GMDS GMPR GOLM1 GPC1 GPC5 GPC6 GPD2 GPR155 GPR78 GPRC5C GRID1 GRID2 GRIK2 GRIK4 GRIN2A GRIN2D GRM4 GSG1L GTF2IRD1 GYS2 HAVCR2 HBS1L HCAR1 HEATR5B HECW2 HIBCH HIVEP3 HK1 HLF HRH2 HS3ST3A1 HS3ST4 HS3ST5 HS6ST3 HSD17B13 HSF2 HTR1E HUS1 ICE2 IFT140 IFT43 IGF1R IGF2R IGSF11 IL1RAP IL31RA IMMP2L INO80 INPP1 INPP4B IRAG1 IRX6 ITGA9 ITK JADE2 JAM3 JAZF1 JPH3 KALRN KANK1 KANSL1L KAZN KCNIP4 KCNJ16 KCNMB2 KCNN1 KCNN3 KCTD1 KDM1B KDR KIF17 KIF26B KIF6 KLHDC7B KLHL1 KLHL11 KLHL22 KLHL6 KLK15 KLKB1 KLRB1 KMT2C KMT2E KPNA5 KSR1 KYAT1 L3MBTL4 LARS2 LEMD1 LEPROTL1 LGALS3 LGMN LIMD1 LMO2 LMX1A LONRF1 LRFN2 LRIG3 LRP11 LRP1B LRP2 LRP3 LRRC3B LRRC7 LRRC8D LRRC8E LRRFIP1 LRRIQ1 LRRK1 LRRN1 LRRTM3 LRRTM4 LSAMP LY75 LY75-CD302 LYG1 LYNX1 LYPD6 LYVE1 MACF1 MACROD2 MAGI1 MAGI2 MAK MAP3K21 MAPK10 MAPK4 MAPK8IP3 MAPKAP1 MARCHF1 MBD5 MBNL2 MCC MCF2L MCF2L2 MCTP2 MCU MDGA2 MECOM MED7 MELK MEMO1 MESD METRNL METTL25 MGAT3 MGAT5B MICAL2 MICU1 MINDY3 MISFA MKX MLLT3 MN1 MOAP1 MORC1 MPPED1 MRGPRE MSANTD3-TMEFF1 MSH3 MTCL1 MTR MVB12B MYBL1 MYH15 MYH6 MYO16 MYO18B MYO1F MYOF MYRIP MYT1L NAA16 NAALADL2 NACC2 NALF1 NAMPT NBEA NCKAP5 NCOR2 NDUFAF2 NDUFV3 NECAB2 NELL1 NEURL1B NFIB NFIX NFKBID NGEF NIBAN1 NKAIN1 NKAIN3 NLRP1 NLRP11 NLRP3 NMBR NMUR2 NNMT NOL9 NOS1 NOTCH3 NOXA1 NRDC NRG1 NRP2 NRXN1 NRXN3 NTM NTN1 NTSR1 OAS1 OBI1 OCA2 ODAD2 OGDH OGG1 OLA1 OPCML OR2C3 OR5AU1 OR9Q1 OSBPL10 OSBPL9 OXR1 PACRG PACS1 PAFAH1B1 PALM2AKAP2 PAMR1 PAPLN PAPOLA PARD3 PCBP3 PCDH15 PCDH7 PCDH9 PCGF5 PCNX2 PCNX4 PCSK5 PDE11A PDE1C PDE3A PDE4D PDE6A PDLIM1 PEG3 PELI2 PEPD PEX14 PFDN1 PFN2 PHACTR3 PHF3 PIEZO1 PIGK PIK3R5 PIK3R6 PIP4K2A PIP5K1B PITPNC1 PKD1L1 PKD2 PKIB PKNOX1 PLA2G4A PLCE1 PLCG2 PLCZ1 PLEKHG5 PLPP4 PLXNA2 PNPLA7 POLD3 PPA2 PPAT PPM1H PPP1R12B PPP2R2C PPP2R5C PPP2R5E PRDM16 PRKAR1B PRKCE PRKDC PRKG1 PRKN PRMT3 PROM1 PROX1 PRUNE2 PSAT1 PSD2 PSD3 PSTK PTGDR PTGER3 PTPN13 PTPRB PTPRD PTPRE PTPRN2 PTPRT PURB PZP QSOX1 QSOX2 RAB11FIP4 RAB15 RAB20 RAB37 RAB39A RAB3C RAB3GAP1 RABGAP1L RAD51B RADIL RALGPS1 RALGPS2 RANBP2 RAPGEF3 RAPGEF5 RARS2 RASGRF2 RASSF3 RBBP8 RBFOX1 RBFOX2 RBFOX3 RBM19 RBMS1 RBMS3 RCOR1 REC114 RELN REST REXO1 RFLNB RFTN1 RFX7 RGS20 RGS21 RGS5 RGS7 RGSL1 RIMBP2 RIMS1 RIMS2 RIN3 RINT1 RIOK2 RMDN2 RNASEL RNF111 RNF135 RNF157 RNF166 RNF216 RNF32 RNGTT RNLS ROBO1 ROBO2 ROR2 RORA RP1L1 RPH3A RPL27A RPL37A RPL39L RPTN RSPH1 RSPH4A RTN3 RTN4 RUFY1 RWDD1 RYBP RYR3 SAMSN1 SASH1 SBF1 SCARF1 SCRN3 SDCBP2 SDHD SDK1 SEL1L3 SELENOV SELP SEMA3E SEMA4C SEMA5A SEMA6D SERPINF2 SERPINI1 SESTD1 SEZ6L SFXN5 SGCD SGCZ SGPL1 SH3GL2 SH3TC2 SH3YL1 SHB SHC3 SHROOM3 SIRPA SIRPG SLC10A7 SLC12A7 SLC12A8 SLC13A5 SLC15A1 SLC16A1 SLC16A3 SLC24A3 SLC24A4 SLC25A26 SLC25A33 SLC25A36 SLC26A11 SLC27A5 SLC27A6 SLC30A10 SLC31A1 SLC36A1 SLC39A11 SLC41A1 SLC43A2 SLC44A5 SLC45A3 SLC60A1 SLCO1B3 SLCO1C1 SLCO6A1 SLF2 SLK SMAD3 SMIM8 SNRPB SNRPN SNTB1 SNX10 SNX13 SORBS2 SPATS2L SPHKAP SPIDR SPIRE1 SPNS2 SPOCK1 SPOCK3 SPSB1 SPTY2D1 SRBD1 SSBP2 ST6GALNAC3 ST8SIA1 ST8SIA5 STAM2 STK3 STK32B STK32C STK35 STPG4 STXBP6 SUFU SUMF1 SUSD5 SVIL SYCE3 SYCP2 SYCP2L SYT1 SYT17 TACR1 TAFA1 TAS1R1 TASP1 TBC1D13 TBC1D16 TBC1D32 TBC1D5 TBX18 TCERG1L TCF12 TCF4 TCHHL1 TCP11L1 TEFM TENT2 TENT5A TEX55 TEX9 TFDP2 TFEB TFRC TG TGFA TGFB3 THAP12 THRB THSD4 THSD7A TIAM1 TIAM2 TJP2 TLCD4 TLCD4-RWDD3 TLE6 TLL1 TLN2 TMC5 TMCC2 TMEFF1 TMEM132C TMEM144 TMEM14B TMEM163 TMEM178B TMEM204 TMEM212 TMEM245 TMPRSS7 TNFRSF10D TNIK TNRC18 TOPBP1 TP63 TRAPPC3L TRHDE TRIM5 TRIM58 TRIM71 TRIM8 TRIQK TRPM3 TRPM5 TRPM6 TSHZ2 TSNARE1 TSPAN15 TSPAN18 TSPAN4 TSPAN5 TTC27 TTLL2 TUG1 TVP23C TVP23C-CDRT4 TXNDC5 TXNRD2 TYW1B UBE2E2 UBE2H UBE2N UBR7 UGGT2 UHRF2 UNC13C UNC5C USO1 USP15 USP42 UST UTP18 VAV3 VDR VEGFC VPS13B VPS35L VPS8 VRK3 WASL WDHD1 WDR4 WDR49 WDR81 WDR88 WDSUB1 WNK1 WNT5B WNT7A WWC1 WWOX WWTR1 XIRP2 XRCC4 XRRA1 YPEL1 ZC2HC1A ZC3H11A ZCCHC9 ZDHHC12 ZDHHC20 ZEB2 ZFP30 ZFP64 ZHX2 ZIM2 ZMAT4 ZNF154 ZNF280D ZNF292 ZNF343 ZNF362 ZNF367 ZNF385B ZNF551 ZNF573 ZNF587 ZNF587B ZNF592 ZNF611 ZNF618 ZNF638 ZNF670 ZNF675 ZNF677 ZNF695 ZNF814 ZNF862 ZUP1
Column: DataSheet_1.xlsx-SmkInit-Gene_name

Genes (19): ABCC4 CDH13 CHRNA6 CREB5 CSMD1 CYP2C19 CYP2C9 FGF14 GRIK2 GRIN2A HS6ST3 NRXN1 NRXN3 PDE1C PDE4D PRKG1 PTPRD RAPGEF3 SHC3
Column: DataSheet_1.xlsx-SmkInit_known-Gene_ID; DataSheet_1.xlsx-SmkInit_known-Gene_name

Genes (9): CSGALNACT1 CSMD1 DLC1 HTR2A NRXN3 OC90 PDE1C PDE4D PTPRD
Column: DataSheet_1.xlsx-CPD_known-Gene

Genes (7): CDH13 CSMD1 DLC1 GRIN2B NRXN3 PDE4D PTPRD
Column: DataSheet_1.xlsx-CPD-male-specific_known-Gene

Paper: PMC7509597
